Gene lists read by software from the paper's tables and supplementary files (Rummagene). Names were converted to human gene symbols, whatever the organism studied; row order is not kept.

Genes (13): NBN, PMS1, PMS2, RAD50, APC, XRCC3, MLH1, MUTYH, ATM, CHEK2, ERCC2, MSH2, NF1
Column: jcm-14-01140.nxml-Table_A1-Unnamed_15

Genes (6): NF1, ATM, BARD1, RAD51C, CHEK2, RAD51D
Column: jcm-14-01140.nxml-Table_1-Gene

Paper: PMC11856230
